Paper: PMC9940315
Source: Rummagene, which extracts columns of genes from supplementary tables. Genes are given as human symbols even where the study used another organism, and not in the table's order.

Column: Table_4.xlsx-Sheet0-2000-2022_QIAGEN_All_rights_reserved
Caption: groups ( Figure 4A ). The complete upstream regulator prediction data are listed in **Supplementary Table 4**  Click here for additional data file
Genes (1276): TXNRD1 CPXM1 CA4 FLT1 APOA1 SEPHS1 MAFK NCOR1 AQP1 LLGL2 MIA PTGS2 TGFB3 ADM HOXB4 TLR2 SSBP3 TET2 PRDM16 ENG SMAD3 CDC42BPB BTNL2 MSI1 CXCR3 ARHGDIG PDGFB NUDT21 TXNIP RPRD1A IFNA2 CHL1 MVP CDH5 PRKCA MAPK3 HBEGF PLA2G2E SPP1 SMO N4BP1 TIMP3 F5 ETF1 CDKN1B NOX4 MAPK1 FOXO4 SUZ12 ESRRG ATP6V1B1 NAGLU TFRC USP1 NFAT5 HNRNPA2B1 NFE2 P2RY2 TERT SATB2 FSTL1 CREM CDON MFGE8 KDM4B KIF3A IGFBP1 PMP22 COMP GAPDH SIGLEC8 PDE4B CDKN2A SMAD9 PLAU ETV5 SFRP1 MYD88 CCR1 CSF3 CAMK2G PARPBP CHI3L1 GDF9 AQP4 FOXO3 PTPN3 NHLRC1 S100A4 EP300 TNFSF11 SDCBP UCP1 PRKAA2 TAF4 SMARCD3 NLRP2 FSHB TXNDC5 SLC25A13 GLIS1 ATXN7 AIRE FUT8 FOXP3 GFRA1 IRF2 DYRK1B IL27 ATG7 CFTR TNFSF14 CSNK2A2 NR4A3 DRP2 HEXIM1 SYVN1 THY1 FOXJ2 ZNF322 SKIC2 KPNA2 PAK1 NEDD9 ROR1 DMP1 FOXC2 CYP2E1 APEX1 EBI3 ZNF219 NTF4 MGP PSEN2 MTA2 STAT5B BARX2 ITGA11 PROCR ILF2 VGLL3 TUG1 THBD POMC RAF1 PLP2 MYF6 ATF1 CST5 TP53 SRGAP1 SNCA SORT1 HIF1AN IL2 HOXC8 MPL ALOX15 COL6A2 KLK1 FOXL2 IL1R2 HNF4A KLF11 PLEKHA1 SIRT3 HDAC5 SREBF1 KITLG SHC1 TGFA GABARAPL2 KLF1 FGF1 WAC CYP2J2 HDAC3 SLC30A7 ITGA4 GSTO1 OSM SLC9A9 SPDEF HOXD3 TFAM LATS2 LGALS1 INSIG1 NOTCH1 ETV1 STAT4 GRIN1 CD2 SALL4 EDN3 TNF IVNS1ABP MYC ACSL4 WWTR1 STOX1 HRAS TMBIM1 ITGB8 CLEC10A MET SCAI CTSB LIFR MITF ARNT KRAS IL18 VHL CR1L GATA5 PSME3 F2 PRSS8 NTRK1 IL5 SPHK1 PIAS3 SNAP23 E2F1 TNFRSF1A COP1 ERG RNF138 CLEC11A NOS3 GNA14 EIF2AK3 GOLPH3 CSF2 ATP1B3 SOST ASPN CYP4V2 PSMA1 GATA4 TNFRSF11B MMP9 GATA6 IHH FLT3LG TRAM2 ONECUT1 TNFSF15 ZNF106 BRD2 CISH GATA1 MAX NOSTRIN TF MEOX2 WNT3A KRT5 TNFRSF18 TGM2 LRP6 CCN2 TFCP2 BMP10 POR IL1R1 TRPC6 TCF4 AP3B1 KLF5 MTA1 FNDC5 ROCK1 NKX3-1 ABCB4 HBB CCL15 IL4 ZBTB16 NKX2-3 PRKAG3 SERPINE1 IFI30 HMGN1 IPMK CYBA PON1 PLEKHA2 SAFB IKBKB SYNJ1 NOXO1 EEF1D CLEC1B HOXA9 EGFR CXCL12 FAAH BAX EGF CTSS FYB1 LAMA1 CASZ1 KDM6B FBXL17 PRCP TAOK2 BCL2L1 KDM6A MEST HMG20A GPD1 STAP2 ROCK2 HMGXB4 PNPLA2 EHD4 SAV1 FHL2 IRS1 SOX4 C3AR1 HSP90B1 CARD9 SCGB1A1 MANF IL6 MBD1 MYADM IGF2BP1 CACYBP PGD ALPL SCP2 ETV4 TNFSF10 ATIC ZXDC IL17A FN1 NFATC4 CAMP SP1 MAP2K3 NR1H3 MAPT DYSF VIPAS39 EIF2AK4 THRA FRZB CD40 SNRPB BID CREB3L1 COL1A1 HPX SIPA1 CCL3 FGF9 CITED2 FBXO32 ERBB4 KL G6PD RB1 FBXO42 GPR4 ALDH1A2 GLI1 PDE6B PARK7 VDR IRF8 ICMT NPM1 ITGB5 RGS10 CEBPD MKNK1 NOX1 FOXA2 MAPK8 NCAM1 IL6ST PPP1R14B IL11 TINCR SMAD5 LCN2 POU5F1 FBN1 DAG1 POLG PRL GNA15 S1PR2 IL9 AGT KLF3 RBM20 S100A1 TEK TWIST2 ADGRV1 IGFBP3 PPP2R5A TGFBR2 PRSS3 RFX1 BCL6 SENP1 TRIM2 TNNT2 GAST GBP2 TXN ITGA2 STING1 RAG1 FZD4 CREB3L2 HEMK2 WNT4 GPX1 TCF3 BMP1 HNRNPA1 ITGA9 TET3 ZNF148 SH3BP2 C5 ADAM10 LRRFIP2 ILF3 ITGA6 CNTF PGR NOG MAP3K5 TNFRSF9 HNRNPL HRH3 ZNF350 CPT1B RPTOR HDAC6 APC2 THBS2 MAFB RET PRKCB TGFB2 CHTOP CXCL11 SP7 CDH1 CETP RXRB CACNA1A CA9 PRR11 BDNF SIN3A KCNK2 CUL3 ACVR1 ANXA1 AR MECP2 DMD DKK1 MAP3K8 TFEC CD44 BMPR1A USP22 BHLHE40 MLIP ZEB2 CD28 CXCL5 ARRB1 EPHA2 CAPN3 KEAP1 SOX9 GDNF FBXW7 SULF2 PPARD PIM3 KLF4 PTGES CBFB DLX3 POU2F1 PTP4A1 SERPINF1 FZD6 HSPB8 GPC1 MNT PDGFA SLC15A4 YAP1 TWIST1 ZFHX3 FGF3 GCH1 IL20 SYK SERPINA1 NRAS RCE1 BTG2 GDF2 PLA2G2D CSF1 ITGA5 PBX1 MBP ELOVL3 ADAM12 PANX1 KCNN4 ACOT8 RAPGEF3 SSBP1 WFDC1 PTHLH ISG15 PROC SNAI1 ITGB6 MARK4 PMM2 TSC2 BTK VCAN HNF1A PGF CARM1 CALR FBXL5 ARHGAP5 IKBKG LOXL1 MGAT5 IBSP QKI SPI1 STAT6 NSUN6 FTL DCN EPAS1 TCF7 NT5E IL6R STEAP3 BTRC SLC27A1 COL4A3 NFKBIA IL32 LRP1B KCNK9 SLC52A1 NR3C1 FZD2 FAM3B BDKRB2 S1PR1 KAT5 SRC TEX10 CTNNAL1 NKX2-1 SNAP91 IL15RA NR3C2 NOTCH3 MYB RAB1B SSPN ITGAV HP MARCKSL1 HNRNPLL INHA TUBB1 NOP58 CD300LF TP73 JUND CFP P2RY4 ARHGAP31 HIF1A SF1 CELA1 HIPK1 IL10RA C3 IL1B RASSF1 CDH2 PAX3 HTT MYCN DSP FANCD2 HDAC2 MMP11 SIX1 CSF2RB XDH RALA N4BP2L2 BTC SBDS MYO1B THSD4 FGB HSPA9 YWHAZ PPARGC1A EPN3 HIPK2 HAVCR1 LONP1 CFB NAMPT CTBP1 MFAP2 NF2 ATG5 RUNX3 GSKIP NR1H4 ITGB1 TFAP2A IL1RN NEDD4 TBXT EGLN1 VTN CALCA LOXL2 ITCH SMARCB1 FOXO1 SOX11 RGS2 CCKBR PIK3R1 PELP1 KDM5A GABBR1 TP63 H1-2 SENP2 AIM2 IL3 SMAD2 SAA1 DPAGT1 THBS4 ZFPM1 IFNB1 ITGA1 MBD2 NFKB1 SRF PAX2 COMMD1 APBA3 PAX5 PLCG1 CHADL ELANE FBN2 BMP2 NCOA4 TNIP1 PTH BMPR2 RHOJ COL5A1 ZC3H12A F3 BMP7 NOD2 RARB MMP12 ACADS NEUROG1 MRTFA PLIN5 WNT5A CD40LG AP1M1 SOD1 DSPP BRIP1 SERTAD2 TRD NLK ANO1 FAS CD177 DES LMF1 BCAT1 COMMD3 RHO RAB2A HMOX1 ECSIT BRD4 DNMT3A HNRNPK CNGA3 RUNX1 HOXD13 SLC12A6 PTPN6 BACH1 PRDX4 FOXM1 SIRT1 HNRNPU CAT PRKAA1 ISCU C1QTNF1 CDC42 GABPB1 NR4A1 PTGIS PSEN1 TAPBP TBX5 CSF2RA IFNGR1 SIRT6 NDUFA13 IGFBP5 LCP2 EXOC3L1 RGS4 FLI1 MDK TLR4 BCAN ALDH2 SNAI2 TSPO UPP1 SLC48A1 FDXR NCOA3 CD99 CLDN7 EPOR LIN7C AURKA HSD11B1 FGFR2 CTSG DDR1 FOXC1 CD38 CCN1 NOS2 MFN1 RNF40 PIK3CG AHR RGS20 DUSP1 CBFA2T3 TNFRSF1B IGF1R CMA1 BCKDK IL1A ESRRA TSHZ3 AURKB S100A8 CD47 HIF3A NR1I2 HSF1 DNTTIP1 S100A9 SOX6 GABPA RIPK1 FDX2 KLF6 GLUD1 BECN1 PLCG2 DHX36 CSF1R SECISBP2 UQCC3 MUC1 CHD1 ADORA2B CYBB ZEB1 MEX3A EGLN3 SMCR8 F2R TAT NPC1 EIF2B5 SWAP70 KAT2B COL9A1 CNR1 JAK2 NQO1 SMAD4 CREBBP LSP1 AFM COL18A1 EIF2S1 PGK1 ADAMTS9 MLXIPL NOLC1 ELAVL1 FES SLC40A1 AGTR1 NPR1 PPARA MYOCD ZC3H13 EHHADH USP6 SCX PLG CAMK2D COLGALT1 VEGFA ZNF184 CEBPE NLRP12 PRDM1 APOE PRKG2 CYB561A3 HSPB1 GNAS TNFRSF10A STAT1 ESR2 CD9 KLK5 NR1H2 NFKB2 PPBP TRAP1 HSPB3 KRT3 FOS EEF1A2 BCAP31 TRIB3 TAGLN VEGFB LY6D KISS1 OGA HBG1 OLR1 SUCO SP3 ACTN4 LTBR NFATC1 TNFSF13B WDR5 RNF11 CEBPB ZNF768 WNT5B RFXANK COLQ MFAP5 WNT3 ADORA2A EMP2 MEF2C RHOB KMT2D ERBB2 FRAT1 LIPE FGF21 ETS2 RUNX2 PTP4A3 CXCL2 JUNB LGALS3 APLN NCKAP1L BPIFA1 RHOH SLC2A1 RANBP10 LTA FTMT RFXAP SOD2 GPD1L ADIPOQ IGFBP7 THPO SLC30A5 AGER SMYD1 EIF4E BCOR MOAP1 MAP2K2 TNFAIP3 ENPP1 TFF3 BMP4 CCN3 SDC3 MOG BANF1 LARP1 CHUK PTPRCAP ADAMTS12 UTRN NRG1 HCAR1 MYL2 UBD TBC1D1 RPN2 LATS1 POU2AF1 SLPI SMPD1 SIX2 SEMA7A KLF2 MTOR KDM3A CDK9 HOXC9 KDM5B ERN1 CCN4 LGR6 STK11 CHRM3 HYOU1 APP CSDE1 MYBL2 PRKN HNF1B G6PC3 MAPK14 CDH11 APC NFE2L2 CTDNEP1 FTO PURA ABCC1 RETN MSRA TRPM2 ABL2 NUMBL PTN BTBD7 HRG FZD8 CFL1 HTATIP2 CXCL3 AKT1 ERBB3 TLN1 SPTAN1 SUCNR1 ZNF202 YY1 KIT PRKCD IL7 AK1 FCGR1A CFHR3 LEP NFYA ACOX1 CDKN1A PLAUR PLN TFEB FLCN GATA2 HOXB5 IGF1 FH ACO1 SCD PRKG1 FGF2 FGF10 GPC2 RAPGEF4 CEBPA CUX2 CLCN5 FRAT2 NCF1 C9 RILP ARL6IP5 NCSTN DIO3 NFYC EHF SNED1 MSR1 PTPN11 PPARG BCL3 COL6A1 PES1 CREB3 L2HGDH IREB2 GSN MRTFB TMPO ABCA1 SMARCA4 NFU1 OSCAR RNF17 CENPN PML FOLR1 CIP2A IL33 SP100 TGFBR1 PRDM4 TMEM139 MSX2 RXRA CCL1 RBM5 PDX1 NR1I3 ST8SIA1 TAF4B JUP GDF15 BNIP3L FKBP10 ZFP36 IKBKE ADCYAP1 MSTN NLRC5 ZBTB18 HOXA11 ADAMTS5 GPR34 GABARAPL1 LIMS1 NR4A2 RIGI CTF1 PRMT1 GAB2 DNAJB6 SLC13A1 EPO LDB1 PPP3CA EGR1 ITGB3 LMNA HGF KCNJ10 RAC1 IL22 LMX1B ESR1 ALYREF RFX5 JUN MAFG CD274 NUBP1 SIM1 MGAT1 KDM8 JAG1 P2RX4 ATF6 DNAJA4 PALMD PPP1R13L IFNG NCOA2 ELF4 HOXA3 HOXA10 ETS1 TYROBP IL10 EZH2 IL13 TGFB1 TCF25 PAK6 THRB SCIN PCDH17 TNFSF12 RPL13A CSK EDNRA MAP2K1 TCF7L2 MECOM CSF3R PRKCZ PBX2 ICAM1 CYP2C9 MAT2B TNFSF9 LRP1 TRAF6 FGFR3 SMAD1 ANGPT2 EDN1 RORC CHST11 CCR2 KDM1A FMOD ARNT2 CHRNA7 PLA2R1 ATP13A2 PTK2 IL33R PKM GSE1 CTNNB1 LDLR ACTB TCL1A HNRNPH1 SREBF2 SETD2 NPS GABARAP LMO2 FLT3 ATP6V0C LAMA4 CD163 SDHA FBXL16 XBP1 CCND1 PSMB11 GRN CCL5 ANKH CX3CL1 LPL NF1 SMAD7 RDH16 IL19 CASP3 STAT3 ATF4 WBP2 EPM2A ILK CIITA PRKCI ABCA4 CUX1 PPIA HPGDS DKK2 LIPA LIF MUC4 PLA2G4A DDB2 FTH1 FABP1 ATP2B4 ATP5IF1 GDF11 HSD17B4 FOXF1 LTBP1 BIRC5 IRF4 INSR HDAC1 RELA MAP3K12 SRFBP1 TRAF3IP2 ADGRE2 DRAP1 WT1 MAT2A ANXA7 LEPR CXCL8 DNAH8 BMPER SLC2A3 TXN2 PTGDR2 PKNOX1 TSC1 IL15 APOC1 AXIN2 LMNB1 IDH1 EIF2A ARID1A ABCC8 PTEN SDHB ITGAL SGMS2 FGF8 ING2 LASP1NB C5AR1 ABCB7 ENPP2 CDK5 WWOX IKZF1 SCARB1

Column: Table_5.xlsx-513_DEPs_expression-Gene_ID
Caption: values of the 513 DEPs and proteins of the six clusters are listed in **Supplementary Table 5**  Click here for additional data file
Genes (510): RTN3 CISD2 PRDX1 HLA-DPA1 CHCHD3 CSK IARS1 HNRNPR SYNE3 SEPTIN11 ALOX5AP TUBB4B CARHSP1 WDR1 RPS2 CYP1B1 CP EIF3C SFXN3 FERMT3 DDI2 PLS3 PITRM1 ITGA2B CYBA ADD2 ACTG1 SPTA1 PFKM SLC25A13 PRG4 PACSIN2 ACOX1 HNRNPH3 CSTB CKAP4 COMP FLOT2 TF CPN1 TMEM119 CTNNB1 FGB APOA1 DCTN2 HINT2 HSD17B4 HSD17B10 PGLS PYGB COX17 COL6A1 LTBP1 PSMA2 SND1 RPS26 PLOD3 EML4 MZB1 GPX8 EHD1 CAMP ELAVL1 CPN2 LYZ DPYSL2 HSPA5 BPNT2 CTTN SYNGR2 TFRC AKR1B1 SMC3 FGG GAPDH HSP90B1 HLA-A DDX1 ICAM1 ME2 RPS23 SEC63 NARS1 C9 SDHB TBXAS1 ACTC1 AKR1A1 SLC16A3 ATAD3A CCT3 FLNB COPA RPL27A MYH7 SEC31A CTSG S100A13 BSG RRBP1 ARF4 ATP2A2 RACK1 HLA-B ASPN ANXA11 SEC23A GPD2 RAD23B ACAA2 RPS3A HNRNPA2B1 MYO1G RCN3 LDHB ADIRF ARCN1 PGAM1 IDH1 CLTA ALDH6A1 ALPL CPT2 SLC4A1 SELENBP1 TUBA1B RPL31 GSN CNPY3 VWA1 APCS HNRNPA0 ARHGDIB SERBP1 FTH1 BANF1 NDUFS1 CD9 DDAH2 NANS EZR RPL38 HSPB1 EIF3I P4HA2 RPL32 MESD GPX3 COCH RECQL OMD ENPEP GLG1 TMX3 RPL30 RAB10 AHSG HNRNPL AHCY STIM1 PECAM1 IMPDH2 SPARC SPTB ISOC1 MYBBP1A ITGB3 TNXB CSPG4 RTN1 EEF1D HNRNPH1 MRC2 ILF2 ANK1 IQGAP2 DYSF DHRS7 OXCT1 DDT HNRNPA1 CNN2 PSMA6 ANXA3 VARS1 NUTF2 MAP4 SYNCRIP SEPTIN9 CORO1A DEFA3 SUN2 PRELP FKBP3 HNRNPDL ADD1 H2AC21 SKP1 TPR SLC1A5 MAGOH RAB32 VTN FBLN2 KNG1 EPRS1 DCN PROS1 UQCRC2 GDI2 ANXA7 SEC61A1 RPSA G6PD HSD17B11 PLCD1 GARS1 CFP OPTC TUBB PTBP1 MFGE8 OXSR1 PSMB1 PSMA5 LNPK HABP2 KCTD12 OLFML3 CYBB MYO6 CPB2 LDHA ATP2A3 CD63 ITGAM NME2 TPI1 SF3B2 NES BCAP31 PTPRC HDLBP TINAGL1 COL1A1 TUBA1A USO1 ATP6V1A MPP1 PPIA RPS4X RPL23 RPL8 TAGLN2 COPB1 FERMT2 FUS RPS15 ILF3 RPL29 RPL3 GFUS PRKCB RPL24 TGOLN2 CPT1A GRN SEPTIN7 C7 FSCN1 UBE2N FCGRT COL5A1 IPO7 SEC13 RBP4 ACAN PLG GPI TXN PRTN3 TNC TMED9 TGM2 LAMP1 ERAP1 M6PR PML RTN4 ELANE PSAP LRRC59 COL5A2 SPP2 CPNE3 CXCL12 HMGB2 MYO1B ITGB2 SCP2 SPP1 PPA1 UGGT1 APMAP ACAT1 FGA PDIA6 TUBB8 NPEPPS MYH9 TMEM205 GLO1 CAPN2 NAMPT TMED4 LUM PARK7 AARS1 ALDH7A1 CLIC4 P4HA1 COPB2 FMOD APP SERPINC1 HAGH RPS11 COL14A1 FKBP10 EIF3B PTGIS MATN2 RPL28 SERPINF1 RPS6KA3 ATP6V0D1 BTF3L4 NIBAN1 MMP9 ENPP1 FKBP9 MYL6 NT5E APOF ERO1A PEBP1 THY1 HK3 CD109 SH3PXD2B ABI3BP GCA HSPD1 STT3B YWHAQ LAMP2 HNRNPA3 MYO1D F9 ATP13A1 COPG1 AOC3 CD163 PHGDH C4BPB EPB42 DPYSL3 LGALS1 SMARCA5 CNN3 YWHAE SLC3A2 STAB1 COL6A2 AEBP1 EPB41L2 RHOG CAT SERPINH1 FKBP7 OGN VDAC1 LRRC15 TST CTSB RALB TGFBI C4BPA CTHRC1 LASP1 ALDH1L2 RAC2 SERPINA4 H1-10 TFG FH CFHR1 MNDA DBI RAP2B CCT8 ENO1 ALDOC NCSTN CTNND1 APOE H3C15 HMOX1 CD59 APOA2 NUDT21 MMRN1 HNRNPU FABP5 LBP CTNNA1 BST2 USP14 LCP1 COL15A1 ITGB1 PF4 COL2A1 HEXA CD93 MPO COL12A1 S100A9 ATP6V1B2 CHAD COL6A3 H1-0 ITGA6 PLIN3 GSTP1 SLC2A1 ITIH1 ARL6IP1 BLVRA EPX STX7 EEA1 GANAB BGN RPL9 CYRIB CAP1 SARS1 DSTN EEF1G CLEC11A PGK1 AGPS NDRG1 PCK2 ITGAV EEF1A1 HNRNPD FLOT1 CDK5RAP3 FHL1 OSTF1 BUB3 DPT MFAP5 ADH5 CSRP1 VCAN LTF RTCB DNAJB11 SERPINA10 GNG12 CALR NCEH1 RAB31 CBX3 QARS1 PDLIM5 HSPG2 GPD1 ENDOD1 ARL8A VASP PSMD7 MDH1 EPB41 SOD2 NCAM1 RAB8B SEPTIN2 ABHD10 SIGLEC16 FTL P4HB AHNAK TIMM9 P3H1 ADAM10 ACO1 CANX TUBB2B PKM A2M PGM1 PCOLCE LONP1 GSTM3 HLA-DRA UBE2L3

Column: Table_5.xlsx-Cluster-cluster1
Caption: values of the 513 DEPs and proteins of the six clusters are listed in **Supplementary Table 5**  Click here for additional data file
Genes (92): BTF3L4 HNRNPA3 TUBB RPL3 PSMB1 COPG1 FUS NME2 VCAN SERPINC1 CSRP1 FERMT2 APOA2 GSTM3 ACAA2 TPI1 KCTD12 ACAT1 EZR ENPEP DDX1 ADH5 PGM1 FKBP9 AHCY H2AC21 PLS3 RPL38 SEPTIN9 DPYSL2 GLO1 P3H1 KNG1 EPRS1 COPA DDT SARS1 LGALS1 GAPDH DSTN HNRNPH3 USO1 PSMA6 FKBP10 PHGDH TMEM119 EPB41L2 COL12A1 MRC2 PRDX1 ITGAV UBE2N COL5A1 HNRNPR HNRNPDL NDUFS1 MYO1B DCTN2 DDAH2 GARS1 ATP6V1B2 PGAM1 S100A13 OXCT1 NPEPPS MYO6 SEC31A HDLBP PSMA2 PEBP1 RECQL UQCRC2 NUTF2 DPT RPL9 DPYSL3 RPL32 OMD CAPN2 COPB2 H1-10 ALDH6A1 LRRC15 AHNAK SLC25A13 SERPINF1 SPARC AEBP1 CTHRC1 ACTC1 SEPTIN2 OLFML3

Column: Table_5.xlsx-Cluster-cluster2
Caption: values of the 513 DEPs and proteins of the six clusters are listed in **Supplementary Table 5**  Click here for additional data file
Genes (95): MYL6 CYBB COX17 CD163 HLA-A CPT1A EPB41 S100A9 HSD17B4 FGG SLC3A2 ISOC1 PTPRC RAP2B LNPK SIGLEC16 ITGB3 LAMP1 SPTB ITGAM F9 STX7 ATP13A1 ICAM1 DYSF APOE BCAP31 CAMP FGB SPTA1 CANX CSK PITRM1 CLTA CD93 SMARCA5 MYO1G PRKCB RAB8B GCA LTBP1 ATP2A2 AGPS FLOT1 ME2 HLA-DPA1 MPO MYH9 ANXA11 GPX3 CP CALR CPN2 ITGB2 ARL8A TGM2 MYBBP1A APMAP ERO1A PACSIN2 NCSTN CNPY3 ERAP1 C4BPB SOD2 FGA ATP2A3 STIM1 FERMT3 CD63 TMED9 CPB2 RALB M6PR EIF3C PSAP MAGOH C7 LCP1 HSPD1 GPD2 PROS1 C4BPA SLC2A1 ARHGDIB C9 GANAB SKP1 RHOG RTN4 ADD2 CPT2 CBX3 CYBA SMC3

Column: Table_5.xlsx-Cluster-cluster3
Caption: values of the 513 DEPs and proteins of the six clusters are listed in **Supplementary Table 5**  Click here for additional data file
Genes (69): DDI2 ANK1 G6PD FTL MPP1 CDK5RAP3 ITGA6 PDIA6 MNDA IQGAP2 CORO1A NAMPT VASP SLC16A3 GFUS ENDOD1 HAGH NCEH1 ANXA7 ALOX5AP PLG ANXA3 RTN3 SYNGR2 RAC2 HMOX1 HSP90B1 TBXAS1 IMPDH2 CCT3 PSMD7 ACTG1 IPO7 PLOD3 PECAM1 CYRIB PRG4 EPB42 CYP1B1 FTH1 BLVRA CAT MZB1 TMX3 OSTF1 ITGA2B NES PFKM CARHSP1 OXSR1 ADD1 RPS6KA3 EHD1 USP14 SLC4A1 RAB10 CCT8 APOF RAB32 HSD17B11 LAMP2 RAB31 CPN1 RTN1 CTSB SYNE3 OPTC VTN H3C15

Column: Table_5.xlsx-Cluster-cluster4
Caption: values of the 513 DEPs and proteins of the six clusters are listed in **Supplementary Table 5**  Click here for additional data file
Genes (65): PLCD1 CSPG4 MFGE8 BUB3 GLG1 FBLN2 SPP1 COCH NARS1 NCAM1 TNC NIBAN1 PARK7 IDH1 NT5E QARS1 COL6A3 PRELP PGLS PCOLCE TUBB8 UBE2L3 BPNT2 GNG12 MATN2 COL2A1 COL5A2 ENPP1 EML4 AKR1B1 COL6A1 TGFBI GPD1 SFXN3 ASPN PTGIS COL1A1 MAP4 CD109 TF RPS15 AHSG FH RAD23B SERBP1 MYH7 DCN LUM COL6A2 CLEC11A HSPG2 FHL1 OGN CHAD ADIRF ACO1 RBP4 COL15A1 CTTN BGN FMOD P4HA2 PDLIM5 ACAN COMP

Column: Table_5.xlsx-Cluster-cluster5
Caption: values of the 513 DEPs and proteins of the six clusters are listed in **Supplementary Table 5**  Click here for additional data file
Genes (72): MESD LYZ HMGB2 SPP2 ABHD10 DEFA3 SDHB HABP2 SEC63 TGOLN2 SERPINA10 TMEM205 ATAD3A HSPA5 GRN UGGT1 CTSG CFHR1 DHRS7 AOC3 CISD2 EPX ATP6V0D1 HINT2 PF4 CHCHD3 ITGB1 SCP2 SERPINA4 ARL6IP1 TNXB ACOX1 CPNE3 SF3B2 FCGRT MMP9 ADAM10 SLC1A5 HLA-DRA TFRC CXCL12 CD59 HK3 HEXA PRTN3 TST MFAP5 LONP1 LBP STT3B TIMM9 FLOT2 ABI3BP PCK2 STAB1 SUN2 P4HB MMRN1 TINAGL1 ELANE APCS TPR APP BSG HLA-B TMED4 DNAJB11 PML CFP NUDT21 LTF BST2

Column: Table_5.xlsx-Cluster-cluster6
Caption: values of the 513 DEPs and proteins of the six clusters are listed in **Supplementary Table 5**  Click here for additional data file
Genes (117): LDHA HNRNPA2B1 GPI IARS1 RPL30 ATP6V1A COPB1 SYNCRIP RPL23 RPL29 ITIH1 CTNNB1 P4HA1 SEC13 RPL27A SEPTIN11 MDH1 EEF1D HNRNPD PPA1 ARCN1 RPL24 SEPTIN7 VDAC1 RRBP1 RPS26 TUBB2B TAGLN2 PSMA5 ALPL AKR1A1 RTCB FKBP3 H1-0 FKBP7 BANF1 LDHB SELENBP1 GSN ILF2 SH3PXD2B HNRNPL RPS11 CNN2 RPS4X ALDH7A1 AARS1 EIF3I TUBA1A GSTP1 HNRNPH1 CKAP4 ARF4 CSTB TXN NDRG1 LASP1 RCN3 SEC61A1 EEA1 TUBA1B SND1 VWA1 RACK1 TFG FLNB PPIA CTNND1 GPX8 YWHAE EIF3B HSPB1 VARS1 SERPINH1 SEC23A FSCN1 PKM MYO1D DBI ILF3 EEF1G CLIC4 TUBB4B ENO1 PYGB RPS3A EEF1A1 CNN3 RPS2 THY1 FABP5 HNRNPA1 CD9 ELAVL1 GDI2 RPSA PTBP1 COL14A1 CTNNA1 APOA1 RPS23 HNRNPU ALDOC CAP1 RPL31 WDR1 PLIN3 A2M HNRNPA0 LRRC59 YWHAQ RPL8 NANS ALDH1L2 RPL28 PGK1 HSD17B10
